Paper: PMC13624424
Source: Rummagene, which extracts columns of genes from supplementary tables. Genes are given as human symbols even where the study used another organism, and not in the table's order.

Column: v1.xml-TABLE_1-Genes
Genes (9): EGR2 EN1 FOXA2 GAPDH GBX2 LMX1A NR4A2 OTX2 TH

Column: v1.xml-TABLE_2-Primary_antibodies
Genes (13): DLG4 EN1 FOXA2 KCNJ6 LMX1A MAP2 NR4A2 OTX2 PAX6 PITX3 SLC6A3 SYN1 TH
